Paper: PMC8603393
Source: Rummagene, which extracts columns of genes from supplementary tables. Genes are given as human symbols even where the study used another organism, and not in the table's order.

Column: fcell-09-743908.nxml--Unnamed_0
Caption: errors in DNA microsatellites (short repetitive sequences in DNA) causing high microsatellite instability (MSI-H) (**Table 1**)  List of actionable single gene alterations to in advanced pancreatic ductal adenocarcinoma in accordance with ESMO Scale for Clinical Actionability of Molecular Targets (ESCAT) levels I–III (Mateo et al., 2018; Mosele et al., 2020)BRCA1/2MSH1, PMS2, MLH1, and MSH6NTRKKRASG12CPIK3CABRAFV600EMDM2ERBB2NRG1ALKRETROS1
Genes (9): RET, NRG1, KRAS, ROS1, MDM2, ALK, ERBB2, PIK3CA, BRAF
